Paper: PMC11764630
Gene lists read by software from the paper's tables and supplementary files (Rummagene). Names were converted to human gene symbols, whatever the organism studied; row order is not kept.

Column: genes-16-00080.nxml-Table_1-Gene
Genes (11): CSMD1, INA, KCNK9, NEUROD4, PCDHA6, PCDHB7, PCDHGA8, PCDHGB4, SERPINF1, SLITRK2, VGF
